Paper: PMC11326393
Source: Rummagene, which extracts columns of genes from supplementary tables. Genes are given as human symbols even where the study used another organism, and not in the table's order.

Column: nihpp-rs4849400v1.nxml-Extended_Data_Table_4-Gene
Genes (5): NRAS, SETD2, TERT, TP53, VHL
